Paper: PMC10969469
Gene lists read by software from the paper's tables and supplementary files (Rummagene). Names were converted to human gene symbols, whatever the organism studied; row order is not kept.

Column: cimb-46-00145.nxml-Table_3-Protein
Genes (5): COMT EPHX1 GSTP1 LRTOMT UGT1A6
